Source: Rummagene, which extracts columns of genes from supplementary tables. Genes are given as human symbols even where the study used another organism, and not in the table's order.

Genes (102): ABRAXAS1, ALK, APC, AR, ARAF, ARID1A, ATM, ATR, BAP1, BARD1, BRAF, BRCA1, BRCA2, BRIP1, CCND1, CD274, CDH1, CDK12, CDK6, CHEK1, CHEK2, CTNNB1, DDR2, DNAJB1, EGFR, ERBB2, ERBB3, ERCC4, ESR1, FANCA, FANCC, FANCD2, FANCI, FANCL, FANCM, FBXW7, FGFR1, FGFR2, FGFR3, GNA11, GNAQ, GSTP1, HDAC2, HRAS, JAK2, JAK3, KIT, KRAS, MAP2K2, MAPK1, MDM2, MET, MLH1, MRE11, MSH2, MSH6, MTOR, MYC, MYCN, MYD88, NBN, NF1, NRAS, NTRK1, NTRK3, PALB2, PDCD1LG2, PDGFRA, PIK3CA, PMS2, POLD1, POLE, PPP2R1A, PPP2R2A, PRKACA, PTEN, PTPN11, RAD50, RAD51, RAD51B, RAD51D, RAD54L, RAF1, RB1, RECQL, RET, RNF43, ROS1, RPA1, SMAD4, SMO, SPOP, STK11, TERT, TMPRSS2, TP53, TP53BP1, TSC2, VHL, XPC, XRCC2, XRCC4
Column: mmc5.xlsx-cfDNA_SNV-Hugo_Symbol

Genes (29): ALK, APC, AR, ATM, BRAF, BRCA2, CD274, CDH1, CDK6, EGFR, ESR1, FGFR1, FGFR2, JAK2, KIT, MET, MSH2, MYC, MYCN, NF1, NTRK1, PDCD1LG2, PDGFRA, PIK3CA, PTEN, PTPN11, RB1, SMAD4, SMO
Column: mmc5.xlsx-cfDNA_CNV-Hugo_Symbol

Genes (46): ABRAXAS1, ALK, APC, ARID1A, ATM, ATR, BAP1, BARD1, BRCA1, BRCA2, CCNE1, CHEK2, EGFR, ERBB2, ERCC2, ERCC4, FANCA, FANCD2, FANCI, FANCL, FANCM, FGFR1, FGFR2, MET, MLH1, MRE11, MSH2, MSH6, MYC, MYCN, NBN, PALB2, PIK3CA, PMS2, POLE, RAD50, RAD51B, RAD54L, RB1, RECQL, RNF43, RPA1, SMAD4, TMPRSS2, TP53, TP53BP1
Column: mmc5.xlsx-Germline_SNV-Hugo_Symbol

Genes (12): ABRAXAS1, BARD1, CDK4, ERBB2, FANCI, HDAC2, MAPK1, MYCN, PDCD1LG2, PRKD1, RB1, TERT
Column: mmc2.docx-1-Selective_Full_Exonic_Sequence_for_the_Detection_of_SNV_InDel_and_CNV_n_81

Genes (12): AKT1, BRAF, CDK6, ERBB3, FANCL, HRAS, MDM2, MYD88, PDGFRA, PTEN, RECQL, TMPRSS2
Column: mmc2.docx-1-Selective_Full_Exonic_Sequence_for_the_Detection_of_SNV_InDel_and_CNV_n_81_1

Genes (12): ALK, BRCA1, CDKN2A, ERCC1, FANCM, IDH1, MET, NBN, PIK3CA, PTPN11, RET, TP53
Column: mmc2.docx-1-Selective_Full_Exonic_Sequence_for_the_Detection_of_SNV_InDel_and_CNV_n_81_2

Genes (12): APC, BRCA2, CHEK1, ERCC2, FBXW7, IDH2, MLH1, NF1, PMS2, RAD50, RNF43, TP53BP1
Column: mmc2.docx-1-Selective_Full_Exonic_Sequence_for_the_Detection_of_SNV_InDel_and_CNV_n_81_3

Genes (12): AR, BRIP1, CHEK2, ERCC4, FGFR1, JAK2, MPL, NFE2L2, POLD1, RAD51, ROS1, TSC1
Column: mmc2.docx-1-Selective_Full_Exonic_Sequence_for_the_Detection_of_SNV_InDel_and_CNV_n_81_4

Genes (12): ARAF, CCND1, CTNNB1, ESR1, FGFR2, JAK3, MRE11, NPM1, POLE, RAD51B, RPA1, TSC2
Column: mmc2.docx-1-Selective_Full_Exonic_Sequence_for_the_Detection_of_SNV_InDel_and_CNV_n_81_5

Genes (12): ARID1A, CCNE1, DDR2, EZH2, FGFR3, KIT, MSH2, NRAS, PPM1D, RAD51C, SMAD4, VHL
Column: mmc2.docx-1-Selective_Full_Exonic_Sequence_for_the_Detection_of_SNV_InDel_and_CNV_n_81_6

Genes (12): ATM, CD274, DNAJB1, FANCA, GNA11, KRAS, MSH6, NTRK1, PPP2R1A, RAD51D, SMO, XRCC2
Column: mmc2.docx-1-Selective_Full_Exonic_Sequence_for_the_Detection_of_SNV_InDel_and_CNV_n_81_7

Genes (12): ATR, CDH1, EGFR, FANCC, GNAQ, MAP2K1, MTOR, NTRK3, PPP2R2A, RAD54L, SPOP, XRCC3
Column: mmc2.docx-1-Selective_Full_Exonic_Sequence_for_the_Detection_of_SNV_InDel_and_CNV_n_81_8

Genes (12): BAP1, CDK12, EPCAM, FANCD2, GNAS, MAP2K2, MYC, PALB2, PRKACA, RAF1, STK11, XRCC4
Column: mmc2.docx-1-Selective_Full_Exonic_Sequence_for_the_Detection_of_SNV_InDel_and_CNV_n_81_9

Paper: PMC7186589
